Paper: PMC13785585
Gene lists read by software from the paper's tables and supplementary files (Rummagene). Names were converted to human gene symbols, whatever the organism studied; row order is not kept.

Column: 41467_2026_78827_MOESM1_ESM.pdf-9-Gene
Genes (6): CXCL8, TNF, NFKBIA, CCL20, HPRT1, TNFAIP3

Column: 41467_2026_78827_MOESM3_ESM.xlsx-supplementary_data_file-Protein
Genes (378): HEATR4, PDZRN4, ITCH, GBF1, PTPN13, ARRB1, EP300, KCMF1, RAB7A, EIF4B, CSK, GNAT3, SPATA2, SNRNP40, MSANTD5, DNMBP, ARAP2, CRAT, HDIP1, CIITA, CARD6, STAG1, MTX1, LYST, MCM3AP, PPM1B, GEMIN8, DNAH14, FAT1, INPP5B, MAP3K20, PRMT1, OSBPL8, GAREM2, FIGN, EFS, SKAP1, PKHD1L1, UBE2G1, PLEKHG2, PKHD1, PPM1D, CSRP2, TLR9, AGAP9, BDNF, CRACR2A, PSMB1, APOA1, ALDH3A1, DOK2, TSPYL2, AKAP11, NBR1, SOX6, SORBS1, ZBTB7A, PAK6, CCDC39, DRC7, PIK3AP1, CFTR, POLR3C, ZBP1, VCPIP1, ATP6V1E2, MYO1E, PTGS2, ASB14, DNAJC21, GRK2, ARID1B, DYNC1LI2, PIP5K1A, GLTP, CCDC144A, EFR3A, FUZ, ADCY3, CYP4F12, HNRNPH2, OTULIN, TGM2, PDLIM3, NEDD9, ZBBX, HNRNPH1, MLIP, ODF2, DYNC1LI1, TPM1, PSTPIP1, ARPC3, MCL1, IPO5, TEK, MZT2A, SMCR8, SIPA1L3, KIF27, RAPSN, CYP4F2, WDR97, VCP, TBC1D9, TOPAZ1, BEGAIN, ADSL, POLR3E, UBE2R2, SPTBN1, DNAAF5, CD109, VPS51, HAUS1, KRT26, TMEM87A, CA8, PCYT1A, SH2D6, CUBN, IFT88, SPMIP9, ZFR, CAPSL, RABEPK, SHQ1, SLC23A1, EFTUD2, TRMT13, SPHKAP, PSMD9, BLNK, KIAA0930, PRAMEF10, MYH11, ENPEP, SKIC3, FAM161A, ANKRD35, KLHDC1, EFCAB5, AKAP9, KNTC1, MKS1, KAT2A, SAMD7, AGAP5, AKAP6, TRIM52, NDFIP2, SLBP, DOP1B, SSU72, TPD52, PLEC, SCAF8, EXOC6, SIPA1, AFTPH, RIOK1, SMC4, AGTPBP1, WASL, TTC28, LRRCC1, CDH5, HBS1L, WDR24, RECQL5, USP32, NUPR1, PADI6, CXXC1, DPYSL5, LRCH2, AKAP7, RANBP6, ZNF207, PTGS1, USP6, HSPA13, MTMR9, SOX13, DSTYK, ASB15, CREBBP, VAV3, FGF6, PPL, XPA, TUBB3, HK1, MDM2, ZFHX3, ANKRD11, CDC34, PCYT1B, EMD, FOXO4, SLC26A6, NUP85, PLCXD3, PROX1, VPS13C, RNF157, MYO6, P4HA2, ACBD5, DCLK3, BTG4, EVC, C16orf96, FMN2, SIPA1L1, MYO1F, SACK1A, DGAT2, CASTOR1, KMT2A, RLIG1, ELP4, ARHGAP39, CSRP3, ZCCHC7, C19orf67, USP54, FYB1, SETD2, KBTBD4, WDR64, PATJ, FAXC, CSRP1, TGM7, KIF14, MAST3, NUDC, FANCM, PRKAR1A, DNAJB13, ARHGEF4, PPP4R1, TTC17, APC, PTK2B, BCO1, YAP1, SACK1F, GAB1, BLM, MTHFD1, MAST2, EEF2K, DCTN2, PREPL, DCAF7, C6orf118, FBXO11, TPM2, BLOC1S3, MZB1, TJP1, ANKRD12, TBC1D13, GCLC, TFAM, USP3, HNRNPF, PI4K2A, CD2BP2, LPAR3, HMHB1, TIAM1, AGBL4, PDE10A, SKAP2, SHMT1, PKP1, PHF24, SIPA1L2, PRAMEF17, TMEM201, TPM3, SH2D7, DSP, UTP20, TAF7, DAG1, SEC16B, PNISR, MYO15A, ATP8B2, KAT2B, ATOH7, AGAP4, OFD1, MAST1, OSBPL5, AKAP13, TENM1, EXOC8, DPYS, SETX, RAB3GAP1, SENP1, LRP1, SVIL, DPP3, PDZRN3, WAS, ALDH3A2, MGLL, MEIOC, FIGNL1, UBA7, AKNA, GOLGB1, FBXO47, IDH2, EZR, PRAMEF33, PRUNE2, RNF4, MTHFD1L, ARRB2, CATIP, RASGRP2, ZHX2, BRCA2, MSN, PPP2R2C, CDK5RAP2, RASGRP4, SNRNP48, PLCG2, NF2, WAPL, DYNC2I1, STAG2, LZIC, LARS1, ANK3, IQGAP1, CDH3, SYK, XAF1, TBC1D23, NCAPH, MAST4, MZT2B, RASGRP1, MTCL1, DRICH1, CCDC138, SMARCD3, VAV2, SPTB, INTU, BEST1, INPP5E, POLD1, TARS1, AKAP8L, DEPDC5, FAM149A, USP1, PDS5B, PSMA8, VAV1, SNX29, RABEP1, USP50, TECPR2, CCDC17, TBC1D2B, EVI2A, NELFB
